Paper: PMC8161957 (part 4 of 4)
Gene lists read by software from the paper's tables and supplementary files (Rummagene). Names were converted to human gene symbols, whatever the organism studied; row order is not kept.

Column: 13073_2021_908_MOESM4_ESM.xlsx-In4b-ad_genes
Caption: types as above, including excitatory and inhibitory neuronal subtypes, microglia, and oligodendrocyte (Additional file **4**)  Additional file 4. Human brain cell-type disease genes for AD and SCZ
Genes (67): NDUFS2, SC5D, CCNT2, DCTPP1, PRR14, ADAM10, NGEF, SCARA3, RNF111, SPPL2A, PPOX, SLTM, SERINC5, ENAH, ERCC1, MED6, GALNT10, ZNF688, PICALM, EIF4G3, MSRA, CLU, LTBP4, COG4, STX1B, PRKAR2B, LACTB, ZSCAN25, GNPDA1, METTL22, SLC39A13, ADAMTS4, APH1B, MADD, CSTF1, ABAT, AP1AR, SRA1, CCDC6, CCDC85B, ABI1, SF3B3, ZNF689, IL34, ZKSCAN1, APP, EPHX2, ZYX, CCDC25, FAM193B, ZSCAN30, BIN1, PLEKHA1, SORL1, USP21, TSC22D4, AP4E1, NYAP1, PSMC3, SRP9, SFMBT2, CDH2, FIBP, B4GALT3, NDUFA12, CPEB2, ATMIN

Column: 13073_2021_908_MOESM4_ESM.xlsx-In6a-scz_genes
Caption: types as above, including excitatory and inhibitory neuronal subtypes, microglia, and oligodendrocyte (Additional file **4**)  Additional file 4. Human brain cell-type disease genes for AD and SCZ
Genes (405): IQCJ-SCHIP1, WDR82, MBNL2, TMEM132D, PITPNM2, FYRD1, TAF5L, OPRD1, SYNM, TFIP11, CACNA1C, SAE1, HARS2, ERBB4, NOL4, DGKZ, ASH1L, EML6, CTNNA1, TSPAN5, OST4, CKB, ABCB9, LSM1, FRMD5, PLCL2, DLX1, ELAC2, TMTC1, THOC7, EPN2, GRIA4, DLX2, SERP2, TFAP2E, DZIP1, ABT1, CCNH, NAA40, DDHD2, ADAM22, CACNB2, SPTBN1, CHRNB2, NDFIP2, PTPDC1, FOXP1, EDIL3, TRIM9, GRAMD1B, TADA1, MAPK3, NR1H3, NDUFA6, PPP2R5B, BOLA1, SMG6, DCP1A, ANKRD44, PPP2R2A, STIP1, BCL2L11, REV3L, FAM120A, ZNF385B, MARK3, GRID1, ARFGAP2, SP9, ARFGEF2, ELAVL2, THRB, MARK2, SORCS3, DSTYK, YAF2, PLA2G15, HMGN4, ATG16L1, STIM2, PPP1R16B, YWHAE, CDH9, ZC3H7B, TPBGL, RBX1, WDR55, HECW2, KCNN1, TRAPPC3, CORO1A, SATB2, BRSK2, NEURL1, UBE2Q1, TMEM178B, RAI1, NDUFS1, SLC4A10, CTDSPL, BCL11A, TP53BP1, ATP2B2, PHACTR3, KALRN, KHDC1, GABBR2, DLG2, RILPL2, TJAP1, EXT1, INA, MYO1E, ZEB2, SETD6, CCDC92, ACTR1A, SYT13, PCLO, ADGRB3, UQCC5, MMP16, ZSCAN12, ATOSA, GSTO2, METAP1D, KCNIP2, CUL9, NPAS3, URB2, PJA2, BCL2L2-PABPN1, MAP1A, FOSL2, ZNF365, EIF2B1, NWD2, ANKHD1-EIF4EBP3, TSHR, NPM3, BAG4, CNNM2, SMIM13, EIF5, HAT1, GALNT10, IGSF9B, MED6, FTCDNL1, STK40, JRK, ARPP21, NDRG4, TNKS, ADAMTS8, WBP1L, TRAP1, RILPL1, NBL1, KCNJ3, GRIN2B, LRRC9, ENDOG, B9D1, ANK2, KCNQ5, KCNB1, TCF4, R3HDM2, MAU2, ATP2A2, ARID5B, EGR1, KCNA2, MORC3, PPP1R13B, SPTSSB, SPECC1, AKAP9, LETM2, SGSM3, PTPRF, SH2D3C, L3HYPDH, TMED2, JKAMP, ANKS1B, SPG7, IFT81, KDM4A, RTN1, SPATS2L, PSIP1, HSPA9, FXR1, NDST3, AUTS2, ZSCAN30, CRELD2, SOX5, SPCS3, DNAJC27, ANAPC7, MAP3K9, EFR3B, RANBP9, RASA3, MTMR4, CEP128, SBNO1, MAD1L1, ZNFX1, RASGRP1, TOB2, ABI2, RNF111, PTPRT, ZKSCAN8, KMT2E, MRPL14, TMEM219, SREBF1, FAM120AOS, TOX, TRIM8, GABPB2, LRP4, CNTN4, ARL4C, GNPDA1, SMPD3, PBRM1, DCP1B, ITGA6, AGO4, PEX5L, NFASC, PLPP5, TKT, BZW1, CWC22, ADAMTS15, ASAH1, PRICKLE2, CTNND1, KIAA0319L, RBM26, PRMT7, CDH12, MEF2C, FUT9, MRPL33, ASAP1, RTN4, SNU13, FARP1, RGS6, PBX1, GRIA1, MIEF1, PLCL1, PIM3, SPATA33, CALM1, ATXN7, CDH11, SIAE, RAB10, TDRD9, STAG1, ZNF592, ETF1, SCAMP3, POC1B, AMBRA1, BAG5, CXXC5, EXOC4, ZNF623, SH3GL3, PPP2R2B, SUGP1, ZDHHC5, ATF1, OPTN, SRA1, VPS45, BCL6, SFXN5, ANKRD13A, EEF1B2, SRPK2, LEMD2, CREB1, PPP2R3C, ACYP2, MLXIP, KCNN3, ZNF184, PRMT1, ATPAF2, CDH2, KIF21B, GIT2, PIGK, CDH13, PDIA6, RBKS, UST, SNRPB, PTPRU, KLC1, CDH18, FURIN, GPR135, NOS1, CDH10, RERE, SREBF2, ZNF318, ADAM10, REEP2, CLCN3, DMTF1, ACBD6, ADIPOR2, HCN1, TNRC6B, TMEM63B, ZNF292, RPS19BP1, FRY, ZMAT2, MAN2A1, CHMP1A, DST, NISCH, TDP2, SLC25A13, UBALD1, ERRFI1, MAP7D1, SPRY2, IREB2, PPDPF, CLU, DAAM1, GTF2H3, TOB1, WNT5B, ARID1A, LPCAT3, GRIN2A, FOXO3, TMEM161B, ARPC5, TOM1L1, SLC25A12, GPC6, GPM6A, SMIM15, ATG2A, TYW5, NRGN, PDE2A, FAM216A, NGEF, ZBTB18, TMEM232, GNL3, PTPRK, CKAP5, LPCAT4, ANKRD11, ABI1, MSRA, MPHOSPH9, ERLIN1, FEM1B, CPEB1, FAM13A, OGDH, HIPK3, TSC22D1, SEC61A1, ZSWIM6, SUFU, ACTR1B, LRRTM2, ABHD2, RPTOR, RPS10-NUDT3, ACOT13, GPN3, MED19, CDH8, FABP3, PARP2, CTDSP2, SH2B3, HDAC5, PCBP2, ARRDC3, OTUB1, SH3RF3

Column: 13073_2021_908_MOESM4_ESM.xlsx-In6a-ad_genes
Caption: types as above, including excitatory and inhibitory neuronal subtypes, microglia, and oligodendrocyte (Additional file **4**)  Additional file 4. Human brain cell-type disease genes for AD and SCZ
Genes (64): ZSCAN30, APH1B, SPPL2A, PRKAR2B, MSRA, SFMBT2, SF3B3, CLU, ABAT, MADD, SCARA3, NDUFA12, SERINC5, IL34, ERCC1, PPOX, SLC39A13, OST4, ZNF688, ENAH, NDUFS2, AP4E1, GNPDA1, STX1B, PICALM, EIF4G3, SC5D, FIBP, CDH2, ATMIN, SLTM, MED6, APP, CCDC85B, RNF111, PRR14, PLEKHA1, AP1AR, METTL22, B4GALT3, FAM193B, EPHX2, SRA1, ZNF689, CPEB2, ABI1, USP21, SRP9, GALNT10, COG4, CCDC25, ZYX, NYAP1, ADAM10, ZKSCAN1, LACTB, PSMC3, NGEF, DCTPP1, TSC22D4, SORL1, CCDC6, BIN1, CCNT2

Column: 13073_2021_908_MOESM4_ESM.xlsx-In6b-scz_genes
Caption: types as above, including excitatory and inhibitory neuronal subtypes, microglia, and oligodendrocyte (Additional file **4**)  Additional file 4. Human brain cell-type disease genes for AD and SCZ
Genes (444): ANAPC7, GPN3, ABHD14A-ACY1, NPM3, STK35, UBALD1, SEC61A1, PARP3, PIM3, SAE1, L3HYPDH, ARID1A, CNTN4, KCNB1, LRP4, PTPRT, CDH10, KCTD18, KLC1, NAA40, LRRC9, MMP16, ATOSA, FAM120A, ZNF391, FRMD5, ZNF292, WBP1L, ASAP1, ASAH1, RCOR2, NRGN, GRM4, PSIP1, TOB2, ZSCAN31, NBL1, RERE, MAU2, VPS45, GALNT12, FAM216A, CLU, THOC7, MRPL33, TP53BP1, GPC6, ZMAT2, PTPRK, KMT2E, RPS19BP1, NISCH, CLP1, CNNM2, SH3RF3, SYNM, NR1H3, ABCB9, REEP2, NUDT1, SRPK2, RASA3, PLCL2, ERRFI1, CTNNA1, ADIPOR2, PRICKLE2, TMEM219, RBX1, EDIL3, PPP2R2B, PBRM1, RBM26, TRIM8, ACBD6, OPRD1, SMG6, MARK3, NFASC, FRAT1, SPECC1, SUGP1, FES, DLX2, AMBRA1, TMED2, ANK2, AUTS2, NDFIP2, BAG5, TMEM161B, ITGA6, MPHOSPH9, TCF4, EXOC4, SNRPB, SPCS3, RTN4, KCNQ5, DRD1, PLPP5, RILPL2, KCNJ3, SORCS3, DPYSL3, KCNIP2, ENDOG, CEP128, TNRC6B, ZKSCAN8, AGO4, WDR82, OTUB1, EIF2B1, PPDPF, TMTC1, CTNND1, ARPP21, CRELD2, SH3GL3, ATP2B2, HECW2, PPP1R13B, MAP1A, SLC4A10, PBX1, PTPRU, CUL9, REV3L, FXR1, OST4, KIF21B, CWC22, WDR55, PIGK, POMC, ZSCAN30, SMIM15, ALG12, HARS2, GRAMD1B, CKB, FTCDNL1, CDH2, SPG7, URB2, NWD2, EIF5, PRMT7, ZNF623, THRB, EEF1B2, SYT13, BCL2L11, DNAJC27, ROBO3, ARID5B, SMIM13, KCNA2, ADGRB3, IQCJ-SCHIP1, CYP26B1, UST, TOX, PLCB2, NDRG4, TTC12, MED19, FGD3, GRID1, GNL3, SPTBN1, CCDC92, GIT2, CCDC152, HAT1, BIVM-ERCC5, SPA17, SPTSSB, FOXP1, STAG1, LRRTM2, TJAP1, DLX1, TYW5, ARMC7, HBEGF, ELAVL2, PPP2R2A, GALNT10, TDP2, SREBF1, KDM4A, KCNN3, ATG2A, RILPL1, ACOT13, GRAP2, PPP2R3C, KHDC1, BAG4, EGR1, ZDHHC5, ADAMTS15, ARPC3, DZIP1, ERLIN1, PTPDC1, FURIN, RBKS, ERVMER34-1, HIPK3, SFXN5, TSPAN5, CACNA1C, YWHAE, LEMD2, PHACTR3, KLF10, DMTF1, ATPAF2, NPAS3, INA, ATF1, ZKSCAN3, RPTOR, HMGN4, ATXN7, ESAM, HSPA9, TNKS, SMPD3, FYRD1, FUT9, CALM1, ABT1, SPATA33, UQCC5, TFIP11, NOL4, ACTR1A, ARPC5, CLCN3, GPR135, NKAIN1, ANKRD13A, CORO1A, MAPK3, RNF111, MED6, ARRDC3, LRRN3, PPP1R16B, FABP3, ADAM10, SMC4, B9D1, ZNFX1, ZNF385B, DCP1A, TMEM232, PLCL1, SCAMP3, STK40, ARFGEF2, MORC3, ABHD2, NDUFS1, SLC4A9, GTF2H3, KIAA0319L, BZW1, JKAMP, CPEB1, GRIA4, ZNF365, RTN1, MRPL14, ZEB2, IREB2, ATP2A2, EMX1, IFT81, ELAC2, MIEF1, SUFU, NDST3, ASH1L, KCNN1, ADAMTS8, TMEM178B, RPS10-NUDT3, GSTO2, GABBR2, GPM6A, METAP1D, RAI1, TFR2, PTPRF, WNT5B, TMEM63B, CTDSPL, HCN1, EPN2, PARP2, ZNF318, SPRY2, TDRD9, MLXIP, EFR3B, CREB1, GRIN2B, BCL11A, BOLA1, ZC3H7B, SPATS2L, GRIN2A, PPP2R5B, ADAM22, MAD2L1BP, ZSWIM6, DDX55, CDH13, PROX1, CTDSP2, SREBF2, BCL6, MEF2C, ACYP2, ETNK2, SGSM3, TADA1, TKT, NOS1, TFAP2E, R3HDM2, ZNF184, ZBTB18, ERBB4, MAPK7, FAM120AOS, ZNF592, CDH11, SBNO1, ETF1, STIM2, CXXC5, MAD1L1, EXT1, FAM47E, GRIA1, CDH8, CORO7, FOXO3, BCL2L2-PABPN1, NEMP2, MSRA, PRMT1, SP9, MYO1E, SH2B3, ZSCAN12, CCNH, ANKRD11, MTMR4, PCBP2, SPMAP2L, DGKZ, KALRN, TSC22D1, CKAP5, PCLO, RGS6, OGDH, NGEF, NDUFA6, TSHR, CDH12, MAP7D1, MAP3K9, STIP1, RAB10, DUSP6, DAAM1, CDH9, RANBP9, TOM1L1, MAN2A1, MEI1, ANKS1B, SRA1, DDHD2, DLG2, HDAC5, EML6, KLF6, UBE2Q1, ATG16L1, DCP1B, NFAM1, ACTR5, FEM1B, GABPB2, CHMP1A, TRAPPC3, LSM1, PITPNM2, TAF5L, JRK, SIAE, TPBG, SOX5, ANKHD1-EIF4EBP3, GNPDA1, SERP2, FAP, SLC25A12, CHRNB2, MARK2, TRIM9, ANKRD44, DST, FOSL2, NEURL1, PEX5L, SLC32A1, IGSF9B, GMIP, ARFGAP2, SH2D3C, POC1B, PLA2G15, CACNB2, SNU13, ABI1, TMEM132D, PDE2A, SETD6, PJA2, BRSK2, DSTYK, LPCAT4, SATB2, LETM2

Column: 13073_2021_908_MOESM4_ESM.xlsx-In6b-ad_genes
Caption: types as above, including excitatory and inhibitory neuronal subtypes, microglia, and oligodendrocyte (Additional file **4**)  Additional file 4. Human brain cell-type disease genes for AD and SCZ
Genes (69): FIBP, SPPL2A, PLEKHA1, GALNT10, ADAMTS4, SC5D, CSTF1, B4GALT3, MSRA, SRP9, ZNF689, SLC39A13, BIN1, COG4, ZNF688, NDUFA12, SFMBT2, NDUFS2, LTBP4, TSC22D4, ESCO2, ZYX, CLU, MED6, CCDC85B, ABAT, RNF111, SORL1, AURKA, SCARA3, ENAH, AP1AR, ZKSCAN1, PICALM, ADAM10, SERINC5, PRR14, ATMIN, PRKAR2B, PSMC3, CCDC6, CCNT2, AP4E1, IL34, MADD, SF3B3, NYAP1, METTL22, LACTB, CPEB2, STX1B, CDH2, DCTPP1, CCDC25, EIF4G3, FAM193B, NGEF, ZSCAN25, EPHX2, APH1B, USP21, ZSCAN30, ABI1, AKAP6, PPOX, APP, GNPDA1, ERCC1, SLTM

Column: 13073_2021_908_MOESM4_ESM.xlsx-In7-scz_genes
Caption: types as above, including excitatory and inhibitory neuronal subtypes, microglia, and oligodendrocyte (Additional file **4**)  Additional file 4. Human brain cell-type disease genes for AD and SCZ
Genes (401): FABP3, KMT2E, GRIN2B, ZEB2, SPATA33, TRIM8, URB2, AUTS2, ATF1, GRIN2A, CDH10, IQCJ-SCHIP1, MAU2, ANKS1B, FAM216A, PCLO, THOC7, MRPL33, SH2B3, SPCS3, HAT1, TMED2, ZMAT2, HDAC5, UST, ATXN7, PJA2, ANKRD44, BRSK2, DLX1, NPAS3, DDHD2, FRMD5, KCNN3, STK35, JKAMP, CCNH, MAP3K9, ARFGAP2, SREBF1, KCTD18, ZNF318, CDH11, VPS45, CCDC92, ATG2A, SNU13, SLC25A12, SPRY2, AGO4, ABT1, ANAPC7, ZNF391, ALG12, TADA1, ATOSA, DLG2, RASGRP1, CRELD2, CCDC152, LPCAT4, NOL4, NEURL1, EPN2, RCOR2, CACNA1C, SMIM13, CDH12, NDUFS1, LRRTM2, SYT13, ZC3H7B, GRIA4, ETNK2, MAP1A, KDM4A, RASA3, ARID1A, OGDH, MMP16, ELAVL2, ATP2A2, DCP1A, STIP1, ACTR5, KCNA2, TMEM63B, UBALD1, TFR2, SMC4, PLPP5, IGSF9B, FTCDNL1, MPHOSPH9, PPP2R2A, KALRN, REV3L, SMPD3, NGEF, PARP2, PTPRF, ACTR1A, BCL6, PTPRT, WNT5B, CHRNB2, TRIM9, TAF5L, BCL2L2-PABPN1, PRMT1, ARMC7, SRPK2, EGR1, RTN4, RERE, SLC4A10, ARFGEF2, ZNF365, TNRC6B, PSIP1, MARK3, ERRFI1, STIM2, ABI1, NDST3, TKT, DDX55, ZBTB18, PITPNM2, TMEM132D, RPTOR, SOX5, RTN1, CALM1, KIF21B, NWD2, PPP2R2B, ATG16L1, ZNF623, NDRG4, BAG4, TP53BP1, ADIPOR2, EDIL3, HSPA9, METAP1D, SPTSSB, NDFIP2, SMIM15, ADAM10, NDUFA6, ARPP21, NR1H3, REEP2, GNPDA1, RPS10-NUDT3, MORC3, GRID1, SCAMP3, FUT9, WDR55, ZKSCAN3, KHDC1, PPDPF, CNTN4, STAG1, LRP4, RANBP9, CEP128, PPP2R5B, TMEM178B, PPP2R3C, SH3GL3, GPN3, ZSCAN30, LSM1, FOXP1, RNF111, LRRC9, ATPAF2, CUL9, STK40, SPECC1, GTF2H3, PPP1R16B, SH2D3C, KLF6, ENDOG, SH3RF3, MAN2A1, CDH8, FYRD1, NRGN, AMBRA1, MTMR4, DZIP1, RBM26, SUGP1, EIF5, GPR135, HMGN4, HECW2, ELAC2, CWC22, ABCB9, SATB2, IREB2, CKB, ZKSCAN8, FAM120AOS, TMEM219, BCL11A, EXOC4, NPM3, THRB, MED19, HIPK3, KIAA0319L, CDH13, TRAPPC3, ATP2B2, MAP7D1, TJAP1, ZNF292, TDP2, RBX1, SGSM3, UQCC5, HCN1, RBKS, ZNF592, UBE2Q1, SPATS2L, ZDHHC5, PIM3, OPRD1, CTNND1, EIF2B1, ERLIN1, BOLA1, SIAE, ANKRD13A, LRRN3, PIGK, B9D1, ARL4A, GPM6A, ASH1L, GRAMD1B, GALNT10, MARK2, DLX2, SAE1, FOXO3, PBRM1, ASAP1, TOX, BZW1, GPC6, ANK2, L3HYPDH, FAM120A, PRICKLE2, SREBF2, INA, DST, RAB10, KCNQ5, PTPRU, SFXN5, SBNO1, RAI1, SYNM, DGKZ, LETM2, DAAM1, FOSL2, EML6, ACYP2, SPTBN1, EEF1B2, FXR1, TMEM161B, SEC61A1, YWHAE, KLC1, GSTO2, CACNB2, MYO1E, CLCN3, CTNNA1, NBL1, WDR82, RILPL1, RILPL2, MED6, ITGA6, ARRDC3, WBP1L, CNNM2, DMTF1, ANKRD11, POC1B, KCNN1, ZNF385B, ERBB4, KCNB1, SLC32A1, ACBD6, CDH2, SNRPB, TSHR, PLCL1, EXT1, GABPB2, NFASC, HARS2, CDH9, GIT2, BAG5, LEMD2, RGS6, R3HDM2, SRA1, NOS1, PCBP2, TFAP2E, CTDSPL, TFIP11, NAA40, ADAM22, CREB1, CXXC5, MIEF1, TOB2, ZSCAN31, PHACTR3, ARPC5, TYW5, ASAH1, GNL3, MLXIP, CHMP1A, PLCL2, ZSWIM6, FEM1B, PDE2A, TOM1L1, DSTYK, GRM4, SERP2, KCNJ3, ARL4C, EFR3B, CKAP5, ARID5B, CPEB1, OST4, PTPRK, MEF2C, ETF1, TCF4, FURIN, ADGRB3, SMG6, PPP1R13B, DCP1B, RPS19BP1, CTDSP2, TMEM232, GABBR2, SORCS3, ZNFX1, DNAJC27, SETD6, TMTC1, CLU, SUFU, OTUB1, PRMT7, TNKS, KCNIP2, ACTR1B, ABHD2, ACOT13, IFT81, CORO1A, TSC22D1, GRIA1, PBX1, NISCH, PTPDC1, MSRA, MAPK3, SPG7, MAD1L1, TSPAN5, GMIP, JRK, ANKHD1-EIF4EBP3, MRPL14

Column: 13073_2021_908_MOESM4_ESM.xlsx-In7-ad_genes
Caption: types as above, including excitatory and inhibitory neuronal subtypes, microglia, and oligodendrocyte (Additional file **4**)  Additional file 4. Human brain cell-type disease genes for AD and SCZ
Genes (65): CCDC25, SRP9, MED6, PSMC3, NYAP1, AP4E1, LACTB, SLC39A13, ABAT, AP1AR, CSTF1, SFMBT2, ZNF688, PRKAR2B, NGEF, LTBP4, ZSCAN30, FIBP, METTL22, ADAM10, CCDC85B, COG4, PLEKHA1, CCNT2, EIF4G3, SCARA3, NDUFS2, SPPL2A, IL34, ATMIN, MSRA, AKAP6, APP, PPOX, ERCC1, SORL1, PICALM, SC5D, RNF111, ZNF689, FAM193B, GALNT10, SLTM, PRR14, BIN1, SRA1, NDUFA12, APH1B, ZKSCAN1, CDH2, OST4, ZYX, DCTPP1, ABI1, CPEB2, GNPDA1, B4GALT3, SF3B3, STX1B, MADD, CCDC6, ENAH, TSC22D4, CLU, SERINC5

Column: 13073_2021_908_MOESM4_ESM.xlsx-In8-scz_genes
Caption: types as above, including excitatory and inhibitory neuronal subtypes, microglia, and oligodendrocyte (Additional file **4**)  Additional file 4. Human brain cell-type disease genes for AD and SCZ
Genes (421): RGS6, OGDH, CTNND1, SRPK2, OTUB1, LRRC9, HAT1, TADA1, SPATS2L, MYO1E, TMEM63B, EFR3B, GRID1, SP9, SETD6, WBP1L, NAA40, EXOC4, CKB, ANKS1B, ATF1, ANKRD11, KIF21B, DUSP6, PPP1R16B, STK35, ETF1, ZSCAN31, CNNM2, FOXO3, ANK2, TDRD9, RPS19BP1, PLA2G15, GRIN2B, R3HDM2, ZSWIM6, PLPP5, SLC4A9, PLCL2, DAZL, SH3RF3, SYT13, SPCS3, TJAP1, ZSCAN30, MAPK7, PPP2R2A, KDM4A, STIP1, DAAM1, NUDT1, PTPDC1, MAP1A, RAI1, SNRPB, ACTR5, NDRG4, ATG2A, ZNF592, HDAC5, NKAIN1, FAM216A, SATB2, TRAPPC3, CPEB1, ACOT13, DCP1B, STK40, ZKSCAN3, ADAMTS8, ARMC7, ARPP21, ANKRD13A, NDFIP2, GRIN2A, PRMT1, MRPL33, DRD1, PIM3, PTPRT, HMGN4, ZBTB18, ACBD6, ERRFI1, PPDPF, ERBB4, ZNF184, SUFU, SERP2, ADGRB3, ELAVL2, STAG1, STIM2, EGR1, UBALD1, ZNF391, TMEM132D, MSRA, ASAH1, SMIM15, ZC3H7B, DGKZ, YWHAE, B9D1, TMTC1, NOL4, ZEB2, ANKRD44, GRIA1, TOM1L1, SREBF2, PBRM1, FAM120A, TSC22D1, MLXIP, CCDC92, SPG7, SPRY2, DDHD2, CACNB2, LETM2, GMIP, ALG12, TTC12, GPR135, IQCJ-SCHIP1, NBL1, REEP2, BAG4, RCOR2, NEMP2, PJA2, HSPA9, KCNN1, PTPRF, MAU2, UQCC5, NRGN, NOS1, MED19, POC1B, RBX1, SPATA33, SH2B3, SRA1, KCTD18, TMEM232, EXT1, FAM120AOS, PARP2, PPP2R3C, WDR55, INA, DCP1A, FURIN, GABBR2, NPM3, CTNNA1, JRK, ARRDC3, RERE, TOX, FAP, SFXN5, GPM6A, RTN4, TRIM8, ZMAT2, KLF6, PRICKLE2, SH2D3C, PLCB2, KCNJ3, DLX1, ADIPOR2, GPN3, KIAA0319L, GRAMD1B, RBM26, FOXP1, BZW1, OPRD1, KLC1, NWD2, SREBF1, ATG16L1, RILPL2, ANKHD1-EIF4EBP3, BCL2L11, GSTO2, LEMD2, RPTOR, GTF2H3, ARFGEF2, NDUFS1, LSM1, WDR82, SUGP1, PPP2R2B, FYRD1, RANBP9, PTPRK, ZNF292, KCNA2, MPHOSPH9, TFR2, ARPC3, CLP1, BCL11A, ARID5B, NDST3, ELAC2, IREB2, SMG6, PCLO, CALM1, SNU13, FES, FXR1, RAB10, ERLIN1, L3HYPDH, CDH2, TSHR, PLCL1, NPAS3, SMC4, ANAPC7, CEP128, ARID1A, SLC25A12, EPN2, DNAJC27, KCNQ5, GRM4, ATP2B2, TNKS, HCN1, AMBRA1, SEC61A1, CCDC152, ZNF385B, SPTSSB, TCF4, ATXN7, ARFGAP2, RNF111, TYW5, EIF2B1, ATOSA, CLCN3, MRPL14, PARP3, NEURL1, ACYP2, ZDHHC5, PPP1R13B, CLU, BRSK2, CCNH, ASH1L, CTDSPL, MED6, TAF5L, CACNA1C, ADAM22, CNTN4, SPA17, SMPD3, SPECC1, ETNK2, DDX55, BCL2L2-PABPN1, ADAM10, RTN1, KMT2E, THOC7, SPTBN1, ACTR1A, PSIP1, GNPDA1, ZNFX1, EEF1B2, RPS10-NUDT3, TMED2, SOX5, HECW2, DZIP1, FRMD5, AGO4, LRRTM2, BAG5, LRP4, SMIM13, PEX5L, NGEF, MAD2L1BP, PBX1, BOLA1, MEF2C, KALRN, FABP3, ABHD2, DMTF1, TDP2, ZNF623, CHRNB2, MAP7D1, TMEM161B, MEI1, KHDC1, EML6, IFT81, MTMR4, ZNF365, RILPL1, NT5DC2, CHMP1A, PIGK, NFASC, TFIP11, CXXC5, ZKSCAN8, DLX2, ROBO3, UBE2Q1, SYNM, REV3L, TNRC6B, FGD3, SLC4A10, CRELD2, WNT5B, DST, DLG2, TMEM178B, FRAT1, URB2, LPCAT4, PITPNM2, MAPK3, ATPAF2, MMP16, METAP1D, ABI1, PDE2A, KCNN3, MIEF1, NISCH, GRAP2, EMX1, ZNF318, SLC32A1, LRRN3, VPS45, TMEM219, CREB1, ABHD14A-ACY1, SGSM3, TP53BP1, ABT1, KCNIP2, GRIA4, ZSCAN12, JKAMP, IGSF9B, PRMT7, TOB2, AUTS2, MAN2A1, SIAE, TRIM9, ATP2A2, SBNO1, TKT, PROX1, FOSL2, DSTYK, GNL3, RBKS, GABPB2, TFAP2E, ITGA6, THRB, MORC3, GALNT10, OST4, KLF10, HBEGF, MAP3K9, CUL9, PCBP2, FTCDNL1, TPBG, BCL6, EIF5, RASA3, CYP26B1, ABCB9, PPP2R5B, ENDOG, HARS2, KCNB1, SH3GL3, CORO7, ASAP1, CKAP5, CORO1A, FUT9, SORCS3, GALNT12, MARK2, PHACTR3, MARK3, DPYSL3, POMC, GIT2, MAD1L1, NDUFA6, CWC22

Column: 13073_2021_908_MOESM4_ESM.xlsx-In8-ad_genes
Caption: types as above, including excitatory and inhibitory neuronal subtypes, microglia, and oligodendrocyte (Additional file **4**)  Additional file 4. Human brain cell-type disease genes for AD and SCZ
Genes (67): B4GALT3, METTL22, CCDC85B, MADD, COG4, PICALM, SPPL2A, SRP9, NGEF, ABAT, EPHX2, FIBP, SERINC5, ERCC1, SF3B3, GNPDA1, ZKSCAN1, APH1B, CCNT2, ZSCAN25, SORL1, PSMC3, CCDC25, CPEB2, SLTM, IL34, AP4E1, ZNF689, GALNT10, PLEKHA1, EIF4G3, SC5D, CSTF1, STX1B, RNF111, BIN1, ZYX, TSC22D4, SLC39A13, ABI1, APP, CCDC6, PPOX, USP21, NYAP1, NDUFA12, CDH2, SCARA3, LTBP4, ZNF688, MSRA, AKAP6, ADAMTS4, PRR14, FAM193B, DCTPP1, PRKAR2B, ADAM10, ENAH, ZSCAN30, NDUFS2, AP1AR, LACTB, MED6, SFMBT2, CLU, ATMIN
